Gene lists read by software from the paper's tables and supplementary files (Rummagene). Names were converted to human gene symbols, whatever the organism studied; row order is not kept.

Genes (13): ACADM, ACADS, ACADVL, CPT1A, CPT2, ETFA, ETFB, ETFDH, HADH, HADHA, HADHB, SLC22A5, SLC25A20
Column: main.nxml--Gene
Caption: designed to capture the coding exons of the 13 genes targeted to the FAODs (**Table 3**)  Gene summarySLC22A5CPT1ACPT2600649255110SLC25A20ACADVLACADMACADSHADHAHADHBHADHETFAETFBETFDH

Paper: PMC5471402
